Paper: PMC5765424
Gene lists read by software from the paper's tables and supplementary files (Rummagene). Names were converted to human gene symbols, whatever the organism studied; row order is not kept.

Column: ADD-113-148-s001.docx-0-Gene
Caption: (rs4410790, rs2470893, rs7800944, rs17685). Full details of these SNPs are provided in Supporting information, **Table S1**  Table S1 Single nucleotide polymorphisms (SNPs) used in the caffeine genetic risk scores. Table S2 Association of six single nucleotide polymorphism (SNP) scores with coffee and tea. Table S3 Associations between coffee variants and any versus no tea or coffee consumption. Table S4 Associations between coffee variants and combined coffee and tea consumption stratified by number of cups of coffee and tea consumed per day. Table S5 Mendelian randomization analysis of the association of coffee genetic risk scores with water and total non‐coffee or tea beverage consumption. Table S6 Mendelian randomization analysis of the association of coffee genetic risk scores with daily alcohol consumption. Figure S1 Flow‐chart of study population. Figure S2 Associations of individual single nucleotide polymorphisms with coffee consumption. Figure S3 Association between eight single nucleotide polymorphism (SNP)‐weighted genetic risk score and types of drink in the full sample and dietary recall subset. Figure S4 Association between four single nucleotide polymorphism (SNP)‐weighted genetic risk score and types of drink in the full sample and dietary recall subset. Figure S5 Associations between the eight single nucleotide polymorphism (SNP) genetic risk score and caffeinated and decaffeinated coffee. Figure S6 Associations between the four single nucleotide polymorphism (SNP) genetic risk score and caffeinated and decaffeinated coffee. Figure S7 Association between genetic risk scores and continuous demographic and life‐style factors stratified by combined coffee and tea consumption. Figure S8 Association between genetic risk scores and binary demographic and life‐style factors stratified by combined coffee and tea consumption. Figure S9 Association between genetic risk scores and tea and coffee consumption stratified by smoking status  Click here for additional data file
Genes (8): ABCG2, AHR, BDNF, CYP1A1, EFCAB5, GCKR, MLXIPL, POR
